Paper: PMC11845620
Source: Rummagene, which extracts columns of genes from supplementary tables. Genes are given as human symbols even where the study used another organism, and not in the table's order.

Column: 41598_2025_Article_90559.nxml-Table_3-Unnamed_0
Genes (8): C12orf57, C2, C3, C4A, C5, C6, C7, C9
